Paper: PMC6413305
Gene lists read by software from the paper's tables and supplementary files (Rummagene). Names were converted to human gene symbols, whatever the organism studied; row order is not kept.

Column: main.nxml--p
Caption: In **Table 7**  ADNI whole-brain GWAS: top 10 SNPs that were selected for association with the brain-wide conditions (GS: Gaussian; BM4D: Block-matching and 4D filtering)6.14e-08LOC105369166ANK3–TYK2TLR4LL22NC03-86d4.1BCL2L14MEIS2GTDC11.32e-07ERICH5
Genes (7): ANK3, BCL2L14, ERICH5, MEIS2, QTMAN, TLR4, TYK2
